Paper: PMC12340150
Gene lists read by software from the paper's tables and supplementary files (Rummagene). Names were converted to human gene symbols, whatever the organism studied; row order is not kept.

Column: 44321_2025_Article_272.nxml-Table_2-Protein_peptide
Genes (6): CHGB, APOC1, PENK, MYL1, CADM3, NEFL

Column: 44321_2025_Article_272.nxml-Table_3-Uniprot_entry_name; 44321_2025_Article_272.nxml-Table_3-Gene_name; 44321_2025_272_MOESM1_ESM.xlsx-Table_EV5-Unnamed_1
Genes (7): MAP1B, CADM3, APOC1, NEFL, MYL1, PENK, CHGB

Column: 44321_2025_272_MOESM1_ESM.xlsx-Table_EV5-Unnamed_2
Genes (6): CADM3, PENK, NEFL, MYL1, APOC1, MAP1B

Column: 44321_2025_272_MOESM4_ESM.xlsx-Table_EV1-Unnamed_1
Genes (807): XRCC6, CISD1, VWC2, C1QL3, CFHR1, NLGN3, GDAP1, WFDC2, ECE1, SCN3B, CCN3, FGL2, STX1B, PTK7, LRTM1, STMN1, MT1E, PHB2, ASTN1, HBD, KITLG, GOLM1, SELENOP, CLSTN1, SCG3, SYN1, MEGF8, LAMB2, ST6GAL2, PSD3, SGCE, UXS1, UBE2O, EPN1, IFI6, CBR1, SULF2, CNTD1, CRIP2, MAPT, LSR, CPLX2, PARP1, ERH, WBP2, TPM4, PCDH8, VAMP2, RFNG, HYOU1, CBLN2, DSC3, DSC2, NPM1, LSAMP, THRB, MYH4, WDR44, PCBP1, HNRNPK, SPRN, POMC, EPDR1, PGF, TIMP3, PCSK2, NXPH2, HRG, SNAP91, APOH, NDRG2, NSG1, PHF3, FOLH1, DSC1, BDNF, CHID1, EBI3, CFHR2, SFPQ, NLGN2, TMOD1, AZGP1, GNAO1, PRAP1, LYNX1, FBLN2, SYT4, NID2, SCRG1, ARRB1, FSTL1, ERVMER34-1, HLA-B, KIT, IGFBP6, AGRN, HABP2, MMP28, PTPRS, NONO, CHST8, LRIG2, APOD, SCN2A, PENK, OPCML, NPTX1, VSIG4, TPPP, APOL1, BASP1, DEFB1, PTPRG, PTPA, SAA2, DMBT1, CD46, PIGR, CTSA, HNRNPR, DHX9, NAGPA, CALM2, PTPRD, BTAF1, MICU1, CENPU, PLOD1, PRG4, NXPH1, RTN4, VCAM1, MARCO, NEO1, EDIL3, CPLX1, NPTXR, NPY, KCNT1, THY1, ITM2A, HLA-DPB1, VASP, NUCKS1, AMPH, ITM2C, C1S, PCP4, PRDX1, FAM3C, NEFH, PLD4, PCSK9, ELN, FLRT3, PGS1, HNRNPF, ADAM9, APOE, SNN, DOT1L, NIPAL3, CCL14, LTBP1, CDH11, PIANP, SCN4B, SRSF2, RELN, CARTPT, APOA4, EFNB2, CPT1C, LRP11, MFGE8, MAG, PDGFA, MIA, FCGBP, PCSK1, GRID2, UCMA, DDX21, STMN3, UQCR10, SMOC2, XPNPEP1, GRIN1, B3GALT4, PPIB, EIF3D, LTBP3, KCNN3, HLA-C, VEGFA, MAP1B, TAFA1, C1R, ECM1, KCNK1, LRTM2, SIK2, DNER, CSF1R, FXYD6, MFAP2, CDSN, GFAP, CXCL12, BMP8A, NUDT21, FGF5, SLC24A2, ALDOC, PDE3A, HBB, KLK6, NID1, SLC2A4RG, BTD, GAA, FSCN1, NUCB1, SYNC, TIMP1, LDHB, SVIL, KCNQ3, FLNB, PRB4, CRYAB, CANT1, HTT, FAIM2, ZFPL1, KNG1, GOLM2, PEBP1, NPTX2, AEBP1, PCM1, CRIPTO, SDC4, MYH7, SCG2, SAA1, L1CAM, BACE1, MT1F, TERF1, PGK1, TFPI, FBLN1, ADIRF, CUX2, CCL21, TYRP1, GAB1, APLP1, IGFBP5, JAM3, PRTN3, HMGA1, CHADL, TNIP1, ARSA, DEFA4, SDC2, PRDX4, FJX1, EFNB1, RAB7A, DDX17, APOA1, FGFR3, MLLT1, APOF, MYADM, MYRF, IGLL1, ASPN, CALCB, SCD, ITIH3, LDLRAD3, CFB, PRRT3, SMR3B, ENSA, PDPN, NRSN2, ASXL3, LAMP2, S1PR1, ITM2B, MFSD6, SMS, NCAM1, IGF2, FXYD3, PAK2, TPST1, MTCL2, CD9, CDHR1, CALY, CORT, GRM5, HNRNPC, MRS2, FGF23, LRRN1, LY75, COL4A3, BCAM, PLD3, MBP, ACAA1, HBZ, SPON1, ZP2, MGRN1, CADM2, GPC1, AXL, SCN2B, NBL1, EPAS1, PDCD5, CALU, PTPRF, LUM, MYDGF, IGFBP4, ADRM1, AHSG, EFNA1, DDR1, GAS6, CDC42, F13A1, ERP29, MFAP5, COL4A5, C1QL1, NAF1, DDAH1, SF3B2, ARF5, GREM1, PIP, ZYX, RELL1, CETN2, PROS1, SRGN, WNT4, ATP5PF, SEMG1, MYLK, NOP56, SPTBN1, FMOD, PTPRT, PHB1, MED19, BMP2K, GDF11, JAM2, LUZP2, NCAN, PRR4, NET1, MGP, SLIT2, EVC2, RBM8A, VGF, SVEP1, NSG2, ANK1, MCAM, RELL2, GRM3, BMPR2, GANAB, FKBP3, BCAS1, APOC1, BPNT2, FN1, SUMF1, TAF1L, PCBP2, RTN1, MMP24, DKK3, APOB, STMN2, ITIH4, NCOA4, CREG2, PTPRN, PDIA3, TOP2A, TPP1, CNTFR, MYL1, SCN8A, CRIM1, AQP4, ECM2, FSTL4, PNOC, XYLT1, LY6H, CD59, PSIP1, SPAG1, DSG1, CCL19, IL17B, BSCL2, SDC3, ENPP2, SORBS3, LMNA, TIMP2, XRCC5, NSA2, WFDC1, IGSF8, IGF1, CCN1, ASPG, CBLN4, APLP2, NGF, IDE, VAT1L, LMTK3, CCER2, NOMO1, DCC, ITIH5, KLF2, PARM1, PTPRC, IGF2R, SMOC1, FCN1, MT-CO2, THBS2, CIZ1, PRRT1, PCDH9, ACTG1, LAMA5, CALCA, LRIG1, INF2, BROX, FXYD1, CALD1, ATP6AP2, GDF15, TPM2, NPR3, HAMP, WIPF1, PPP1CB, MATR3, DAG1, IGL, MEP1A, MT-CYB, SULF1, GNPTG, ITIH1, NTRK2, ATP5ME, DCN, MMP14, FXYD5, WNT6, LRP8, GNAS, NMB, CADM4, NTM, CLIC4, CNR1, DPP7, GNB1, EMID1, LFNG, DPP6, EIF1B, RTN4R, DSG2, HMGB2, NRN1, NLGN1, GMPR2, TFRC, EPB41, RAC1, PPIA, PTK2, TF, RGS11, FNDC9, DSG3, IGFBP2, RAB5C, COCH, HADHA, APOA2, CHMP6, MCFD2, SPCS2, PTGDS, PCSK6, CDV3, PPBP, SYT7, OSTF1, NDRG4, TREM2, ATG9A, OXR1, RTBDN, STYK1, TPM3, A1BG, EGFL8, ATRN, VIP, FBXO11, NALF1, CD99, PLD5, FURIN, CBLN3, LMF2, LRP4, GRM1, DGKZ, PTF1A, NEDD8, AMD1, PRB2, BICRA, PRELP, PODXL, CNP, LRP2, TPM1, SPOCK3, ACVR1, HBEGF, ADD1, F13B, NPNT, CLSTN2, CHRD, ATF6B, PA2G4, AMBP, HNRNPM, DISP2, NDRG1, HNRNPD, ILF3, LRP1, DMKN, GRIK5, SCPEP1, CSPG4, FGFR2, SUMF2, NFASC, DCD, G3BP1, GIP, SYN2, MT3, LYVE1, PPM1L, GHRL, LGI3, CAP1, FBN1, PI16, QPCT, RBMX, JCHAIN, CNPY3, FRZB, MAF, SUSD5, NTRK3, MMRN2, TFG, MAP4, RUSC1, NRP2, SYT11, HCN1, STOM, PLEC, GRN, IST1, TRH, SERPINF1, SERPINF2, FBLN5, CADM3, THSD4, SYT1, LDHA, UCHL1, SLPI, LTBP4, PTPRR, PEA15, HTRA1, MESD, NRDC, GGH, POSTN, LMLN, PPT1, ISM1, LMAN1, NPC2, APOC3, FREM2, FGF13, NPTN, MYH11, NEFL, FNDC5, VDAC1, RPL14, HINT1, NOLC1, WSCD2, NPW, FSTL5, PRRT2, ACYP2, FABP5, SFRP4, APLN, MMP2, CAV1, QDPR, TNFSF12, SOBP, SLIT1, GRP, COA3, PABPC1, BRSK2, LAMA4, OLFM1, IGFBP3, PON1, VWA1, LMAN2, SLC26A3, MTSS2, SERPINA1, NPDC1, PERP, TNNT3, NXPH4, TPT1, GLA, NCAM2, GMFB, TEN1, MOG, EVA1B, FLNA, CADM1, MYH9, RGMB, PCDH1, ST6GAL1, AJAP1, TFF3, PSMD2, EVI2A, GPNMB, HNRNPU, SERPINA3, SIRPA, CEMIP, NRCAM, CYP21A2, CHGB, SLC1A4, CTBP1, PDGFB, GRIK4, CHST7, ORM1, HSPA9, SLIT3, ABCA2, ATL3, LACRT, SHBG, FGFR1, H2AZ1, DPP10, ICOSLG, EDN3, STC1, CALR, PGAM1, PLTP, CD4, SBSN, HMGN2, ABCC5, ROBO1, SPPL3, GPM6B, EEF1A1, DDOST, SKOR2, EDN1, FAT1, ICAM5, CSRP1, VCAN, TXNIP, LTBP2, ZIC5, ITIH2, SEC62, ANXA2, ALCAM, NXPH3, C6orf58, PDYN, PRDX6, SAA4, BLCAP, CFH, OMG, CD5L, RPN1, IGK, SRP68, PCLO, NEGR1, BMP7, SEZ6, RSPO2, ARPC3, CLSTN3, NEFM, NRG2, EPHA4, MATN3, PALM, WDR3, CNTN2, PRRG3, CNTN1, KISS1, LMNB1, SLC25A6, SRPX, AKAP5, APOC2, CD14, PTN, RNF13, CDC42EP4, HLA-DPA1, GPR37, QSOX1, VDAC2, CSF1, SELL, EFEMP1, TAFA5, PMCH, ALDOA, WIPF2, MAP1A, HSPB1, TGFA, DPM3, STIP1, CBLN1, PRDX2, PKD1, PCDH7, EFNA5, FAT2

Column: 44321_2025_272_MOESM5_ESM.xlsx-Table_EV2-Unnamed_5
Genes (554): RELL1, AHSG, PROS1, NPTXR, SLC25A6, NPDC1, SLIT3, HRG, FN1, ICAM5, PDGFB, FSCN1, PDGFA, CRIPTO, CORT, JAM2, LRIG1, MAP4, DOT1L, APOL1, MAG, DISP2, ITM2A, UBE2O, LYNX1, SLIT1, PTF1A, ACAA1, SF3B2, NRG2, DSC2, APOE, ZFPL1, RTBDN, SUSD5, TPST1, NRSN2, EFNB1, PPT1, NBL1, SERPINA3, NLGN1, DSG1, BCAM, CARTPT, C1S, PGS1, PENK, IRS2, CHRD, SCN2A, GRN, MARCO, CRIP2, AMBP, ECE1, CENPU, STIP1, STOM, HBB, PRRG3, PMCH, ST6GAL2, VSIG4, STYK1, DDR1, EFNB2, NEFH, MBP, TAFA5, NOP56, CSF1, EPAS1, TXNIP, LY75, HTRA1, VAT1L, HNRNPU, ATRN, PRELP, APOC1, API5, TIMP3, CLSTN2, DSC3, SBSN, APOF, SUMF1, FNDC9, UCHL1, GPR37, SLPI, MMRN2, AMD1, RELL2, NLGN2, ARPC3, APOA2, KIT, TRH, TYRP1, HCN1, ABCA2, SYN1, SRGN, SAA1, SYN2, NMB, CD44, FGFR3, LRP1, BASP1, EFEMP1, IGLL1, RGS11, CAB39, PIANP, FAT2, HMGN2, CFHR1, PRDX2, STMN3, LRP4, CCN3, APOC3, AQP4, ERVMER34-1, PLOD1, S1PR1, SPPL3, MCFD2, NTRK3, CEMIP, FAT1, PCDH9, PCSK6, DCD, BSCL2, MICU1, PTPRG, LAMA5, LTBP3, LRRN1, HAMP, ITM2B, TFG, LGI3, NPW, PLD5, PTPRT, A1BG, SMS, SVEP1, WIPF2, DPP6, MMP14, CNTN2, PRAP1, ATF6B, SCG2, OMG, CSRP1, VEGFA, CALU, NXPH1, CBR1, DPM3, NUDT21, VGF, PI16, ZP2, MT-CYB, SYT11, GMFB, ALCAM, GRIK5, NDRG4, TIMP2, MYH11, PIGR, NRG3, PGF, PEBP1, WDR44, APOA4, WFDC2, HINT1, EFNA5, BDNF, SIRPA, LTBP4, SDC3, HBEGF, ASTN1, PTN, L1CAM, CALCB, GHRL, EMG1, GPM6A, LRP11, AZGP1, IKZF1, LSAMP, CISD1, RUSC1, MFAP2, GNAS, C4BPA, OSTF1, ADAM9, SUMF2, POMC, PRB2, SAA2, SLIT2, ITM2C, APLN, SLC24A2, PGK1, FKBP3, FSTL4, PCSK2, COA3, CADM2, TNFSF12, LAMA4, RTN4R, ICOSLG, HSPB1, PTPRN, ELN, CD14, HLA-B, ATL3, SGCE, VIP, SCN3B, CHID1, GDAP1, PCDH1, PRDX6, MYDGF, TNIP1, LFNG, NEFL, AXL, PRG4, SYNC, STMN1, CRYAB, DSG2, C1R, BRSK2, SMOC1, CHMP6, CNTN1, CLSTN3, ALDOA, CNDP2, ATL1, MMP2, TPP1, TGFB2, MCAM, WFDC1, ENPP2, PCDH8, CHGB, NTNG1, NGF, MFGE8, NEGR1, RAB5C, LUM, CSPG4, GDF10, MYL1, HLA-C, NAGPA, SNAP91, FMOD, NPY, DKK3, CFH, MGRN1, NEO1, DMBT1, CTBP1, IDS, UXS1, NPTX2, BCAS1, PDIA3, CCL14, PDYN, PTGDS, RELN, ANXA2, IGL, FRZB, CCER2, MGP, DCN, SYT4, CHST7, IGFBP6, CSE1L, HABP2, RTN4, SNIP1, APOA1, HNRNPK, MED19, NCF2, NEFM, PRRT2, AJAP1, NLGN3, SPOCK3, FREM2, FXYD1, COL4A5, STX1B, EDIL3, WBP2, SELL, UQCR10, DEFB1, CDSN, KMT2B, CADM3, SERPINF1, CD9, NTM, NPC2, HBD, IGFBP2, PRRT3, THRB, BMP8A, IGFBP4, CSF1R, BPNT2, FXYD6, MFAP5, IGF2R, JAM3, ECM2, CFB, VCAM1, ASPG, FGFR2, GNPTG, SEZ6, MOG, NSG2, KLK6, CNP, SPON1, EMID1, APOH, LTBP2, IFI6, BROX, DMKN, GMPR2, FGFR1, SDC2, NET1, NID1, PRRT1, EVI2A, SELENOP, EIF1B, FAM3C, GGH, NFASC, FNDC5, WDR3, PTPRR, POSTN, SORBS3, SERPINF2, FBN1, RFNG, CRIM1, NPR3, GPC1, TFRC, FCGBP, GRIK4, MFSD6, RTN1, NXPH3, ACYP2, SAA4, TPPP, GDF11, GRM1, IGF2, WNT4, AGRN, PLD3, CPT1C, CPLX2, GPNMB, HNRNPD, CALD1, PLTP, THBS2, SFRP4, HYOU1, PHB2, ENSA, EVA1B, PPM1L, ITIH4, VWC2, SEC62, MYRF, NTRK2, APOD, B3GALT4, IGF1, OPCML, PCSK1, BLCAP, NDRG2, LTBP1, GIP, ACTG1, GFAP, GANAB, COL4A3, TGFA, PTPRD, NCAM1, EPHA4, NSG1, SPRN, NDRG1, APLP1, SULF2, MAPT, SYT1, CALM2, LUZP2, LMTK3, CDH11, CBLN1, DSG3, CD59, ORM1, NID2, LMAN2, CLSTN1, EEF1A1, XYLT1, RGMB, NUCB1, PRDX1, MAP1B, ARF5, CHADL, PNOC, IGK, FLRT3, FGF5, AKAP5, ARSA, AEBP1, CPLX1, FBLN1, PPIB, FAIM2, NPTN, EDN1, MT3, SCRG1, EFNA1, EPDR1, CALR, APOC2, MIA, LAMB2, SCG3, C1QL1, ISM1, NXPH4, ECM1, FSTL1, IGFBP5, SYT7, NRCAM, PPIA, IGSF8, QSOX1, UCMA, PCBP1, STMN2, CBLN3, APLP2, DAG1, PTK7, ROBO1, VAMP2, RAC1, LRIG2, SERPINA1, KNG1, TERF1, ITIH5, GNB1, CFHR2, FURIN, CDV3, ITIH1, FXYD5, RNF13, DNER, CADM1, GAA, PROC, SPAG1, ATP6AP2, NOMO1, DSC1, MMP28, NRN1, GOLM1, SCN2B, FKBP8, CHST8, PSD3, F13A1, VCAN, NPTX1, CANT1, PON1, THSD4, FGL2, NCAN, FBLN5, CD99, CD5L, LMLN, FXYD3, FJX1, CCL21, STC1, C6orf58, TEN1, GREM1
